Gene lists read by software from the paper's tables and supplementary files (Rummagene). Names were converted to human gene symbols, whatever the organism studied; row order is not kept.

Genes (7): BGN B4GALT7 B3GALT6 DCN UST CHST14 DSE
Column: pharmaceuticals-10-00034.nxml--Coding_Genes
Caption: Mutations in B4GALT7, which encodes GalT-I, cause EDS-progeroid type 1 (**Table 1**)  Human genetic disorders caused by defects in DS chains and core proteins of DS-PGs. B4GALT7, beta1,4-galactosyltransferase 7; B3GALT6, beta1,3-galactosyltransferase 6; DSE, dermatan sulfate epimerase; CHST14, carbohydrate sulfotransferase 14; UST, uronyl 2-sulfotransferaseB4GALT7Multiple dislocations, hyperlaxity, dwarfism, and distinctive facial features.B3GALT6Spondyloepimetaphyseal dysplasia with joint laxity type 1DSECHST14USTDCNBGNMeester-Loeys syndrome

Paper: PMC5490391
